Paper: PMC6471697
Gene lists read by software from the paper's tables and supplementary files (Rummagene). Names were converted to human gene symbols, whatever the organism studied; row order is not kept.

Column: 12859_2019_2682_MOESM1_ESM.txt--CO
Caption: and visualised. We detected 252 proteins in common between the two networks (Additional file **1**)  List of common proteins. List of the 252 proteins found in common between ACSN and ReconMap 2.0 maps (available at https://navicell.curie.fr/pages/maps_ReconMap%202.html). (TXT 1 kb)
Genes (230): ACACA, ACACB, ACAD9, ACHE, ACLY, ACO1, ACO2, ACSS1, ACSS2, ADCY1, ADCY2, ADCY3, ADCY4, ADCY5, ADCY6, ADCY7, ADCY8, ADCY9, AK1, AK2, ALAD, ALAS1, ALAS2, ALDOA, ALDOB, ALDOC, AQP1, ATP5F1A, ATP5F1B, ATP5F1C, ATP5F1D, ATP5F1E, ATP5MC1, ATP5MC2, ATP5MC3, ATP5ME, ATP5MG, ATP5PB, ATP5PD, ATP5PF, ATP5PO, ATP6V0C, ATP6V0D1, ATP6V0D2, BLVRA, CA9, CES2, COXFA4, CPO, CS, CYC1, DHFR, DHODH, DLAT, DLD, DLST, DMAC2L, DNMT1, EHMT1, EHMT2, ENO1, ENO2, ENO3, F2, FASN, FBP1, FBP2, FECH, FH, FLAD1, FTH1, FTL, G6PD, GAPDH, GCK, GCLC, GCLM, GLRA2, GLS, GLUD1, GLUD2, GLUL, GPI, GPT, GSR, GSS, H6PD, HK1, HK2, HK3, HMBS, IDH1, IDH2, IDH3A, IDH3B, IDH3G, INPP5D, ISYNA1, LDHA, LDHB, LDHC, MDH1, ME1, ME3, MTHFD1, NDUFA1, NDUFA2, NDUFA3, NDUFA5, NDUFA6, NDUFA7, NDUFA8, NDUFA9, NDUFAB1, NDUFB1, NDUFB2, NDUFB3, NDUFB4, NDUFB5, NDUFB6, NDUFB7, NDUFB8, NDUFB9, NDUFC1, NDUFC2, NDUFS1, NDUFS2, NDUFS3, NDUFS4, NDUFS5, NDUFS6, NDUFS7, NDUFS8, NDUFV1, NDUFV2, NDUFV3, NME2, NME4, NME6, NME7, NOS1, NOS3, OGDH, PANK1, PCBD2, PDHA1, PDHA2, PDHB, PDP1, PFKFB1, PFKFB2, PFKFB3, PFKFB4, PFKL, PFKM, PFKP, PGAM1, PGAM2, PGD, PGK1, PGK2, PIK3C2A, PIK3C2B, PIK3C3, PIK3CA, PIK3CB, PIK3CD, PIK3CG, PIK3R1, PIK3R2, PIK3R3, PIK3R5, PIP5K1A, PIP5K1B, PIP5K1C, PKLR, PLA2G4A, PLCB1, PLCB2, PLCB3, PLCB4, PLCE1, PLCG1, PLD1, PPAT, PPOX, PRPS1, PRPS2, PTEN, PTGS2, RFK, RPE, RPIA, RRM1, RRM2, SDHA, SDHB, SDHC, SDHD, SLC16A1, SLC16A3, SLC1A5, SLC25A1, SLC25A27, SLC25A4, SLC25A5, SLC25A6, SLC2A1, SLC2A2, SLC2A3, SLC2A4, SLC38A3, SLC38A5, SLC3A2, SOD1, SOD2, SUCLG1, SUCLG2, SUV39H1, TALDO1, TBXT, TK1, TKT, TPI1, TYMS, UCP1, UCP2, UCP3, UROD, UROS
